Gene lists read by software from the paper's tables and supplementary files (Rummagene). Names were converted to human gene symbols, whatever the organism studied; row order is not kept.

Genes (530): ABCG1, ACOT1, ACOT8, ACTG1, ACTR1B, ACTRT1, ADCY9, ADIPOR1, AFF1, AGR2, AGR3, AK1, AKR1A1, ALKBH5, AMMECR1, ANAPC16, AP1AR, APTX, ARHGAP17, ARHGEF17, ARHGEF35, ARID4A, ARMCX1, ARPC4, ARV1, ARVCF, ASPHD1, ASXL2, ATF2, ATF7, ATP5F1C, ATP5MF, ATP6V1B1, ATXN7L1, AXIN1, BACC1, BAZ2B, BCAS1, BCL7B, BCL7C, BICDL1, BID, BLOC1S1, BLOC1S6, BMF, BMI1, BORCS7, BRD8, BRMS1L, BSDC1, BTD, C12orf43, C19orf12, C19orf47, C5orf24, CASZ1, CBLB, CBS, CBX4, CCDC117, CCDC120, CCDC186, CCDC50, CCDC6, CCNY, CCP110, CD180, CD99, CDC42EP4, CDC5L, CDK2AP1, CDKN1B, CELSR2, CENPU, CEP131, CFAP418, CHKB, CIAO2B, CIZ1, CLCC1, CLIC5, CLINT1, CMC4, CMPK1, CNST, COBL, COBLL1, COL4A2, COMMD10, CORO1A, CPSF7, CPTP, CRACDL, CRACR2A, CRAMP1, CREB1, CREB3L4, CREBZF, CSTB, CTBP1, CTNND2, CTSD, CUX1, CZIB, DCAF5, DCBLD1, DCP1B, DCPH1, DCTN6, DCTPP1, DDAH2, DEGS2, DENND4A, DEPTOR, DERA, DHRS4, DLG1, DLL1, DLST, DNAAF5, DNAJB6, DNAJC12, DNAJC17, DOCK8, DOK7, DQX1, DSP, DTWD1, DYNLL1, E4F1, EAF1, EEIG1, EEIG2, EFHD1, EIF4B, EIF4EBP1, EIF4EBP2, ELAVL1, ENPP1, ENTREP1, EPHB4, EPHX2, ERBB3, ERBIN, ERCC5, ERLEC1, ETFDH, FAHD2A, FAM120C, FAM177A1, FAM185A, FAM193B, FAM241A, FAM8A1, FARP2, FBP1, FBXO45, FCSK, FGD3, FLOT2, FOXA1, GAB1, GAB2, GALNT6, GATA3, GATB, GEMIN8, GFRA1, GGCT, GMDS, GMFB, GNG10, GON7, GORAB, GOSR1, GPSM2, GREB1, GSKIP, GSTM3, GTF2H2C, GTF2H4, GTPBP10, HARS2, HBP1, HDGFL3, HENMT1, HES1, HEXA, HGH1, HIGD2A, HMCN1, HOMER1, HSH2D, HSPA1B, HSPA2, HSPA6, HSPB8, HYCC2, ICE1, ICE2, IFNGR1, IGFBP4, IGSF1, IMMP1L, INO80E, ISOC2, JUP, KALRN, KDF1, KIAA1217, KIF1A, KLC4, KMT2B, KMT2C, KRABD5, KRTAP13-4, LAGE3, LENG9, LEO1, LIN37, LIN7A, LLPH, LMTK2, LNPEP, LPIN1, LRRC8D, LSM2, LTN1, LUC7L2, LURAP1L, LYSMD3, MAGEB16, MAGOH, MAP3K11, MAP7, MAPK3, MAPK8, MARCHF5, MARK2, MAST4, MBOAT2, MCU, MECP2, MED10, MED26, METTL18, MFSD6, MGLL, MIA2, MIMS2, MINDY1, MIS12, MITF, MLH1, MLLT3, MMAA, MPDZ, MRPL12, MRPL14, MRRF, MSANTD2, MSH3, MSRB2, MT-ATP8, MT-ND5, MTERF1, MTPN, MYEF2, NAGK, NAPRT, NCBP2AS2, NCOR1, NDFIP1, NECAB1, NECTIN4, NEU1, NFATC2, NFRKB, NKAP, NME3, NMNAT1, NOPCHAP1, NOTCH3, NOXA1, NPEPL1, NRF1, NSMCE4A, NUDT6, NUSAP1, ODF2, OSBPL10, OSGEPL1, OTULIN, OVOL2, OXSM, PABPC1, PABPN1L, PALM3, PARP16, PAWR, PCBD2, PCBP3, PCCA, PCDH10, PCDH17, PCMTD2, PDE8A, PDHX, PDK3, PGPEP1, PGR, PGRMC1, PHETA1, PHLDA3, PI4K2B, PIMREG, PIP5K1A, PITHD1, PITPNM1, PLCB4, PLEKHA7, PLPP6, PMS2, POF1B, POLD4, POLDIP2, POLR1H, POM121C, POMZP3, POT1, PPFIA4, PPIAL4C, PPM1E, PPP1R35, PRDM2, PREX1, PRMT3, PRMT6, PRMT9, PRUNE1, PSMB7, PTGR2, PTPN21, PWWP2B, PYCARD, RAB13, RAB27A, RAB27B, RAB3D, RAB8A, RABL3, RALGAPA2, RARA, RARG, RASEF, RBBP8NL, RBL2, RBSN, RCBTB1, RCOR1, RDH14, RELL1, REXO4, RHBDF1, RHOD, RHOU, RHPN1, RNASEH2B, RNASET2, RNF113A, RNF169, RNF181, RNF223, RPE, RPL15, RPL21, RPL36AL, RPL37, RPS14, RPS17, RPS19BP1, RPS25, RPS26, RPS27, RPS9, RRAGC, RSRC2, S100A10, S100A16, S100A4, S100P, SAMD12, SAMD4B, SAP130, SARAF, SARNP, SC5D, SCP2, SEC61B, SEC61G, SELENBP1, SENP2, SEPHS2, SEPTIN5, SERBP1, SESN2, SF3B6, SFT2D3, SGO1, SGPL1, SH3BP2, SH3GLB1, SHROOM3, SIX5, SLBP, SLC12A9, SLC25A13, SLC39A6, SLC6A14, SLC7A2, SLC9A1, SLX4IP, SMARCA2, SMARCAL1, SMOC2, SNRPC, SNRPN, SNX2, SNX24, SORL1, SP4, SPART, SPATA13, SPATA33, SPDL1, SPICE1, SPTSSB, SRP14, SRPK2, SRSF11, SRSF8, SS18, SSBP2, SSBP3, STAM2, STARD10, STARD13, STK11, STK26, STX17, STX4, SULT1A4, SVBP, SYBU, TACSTD2, TAF4, TAF7, TAF8, TAOK3, TAPT1, TARBP1, TBL1X, TBX2, TCEAL1, TCEAL3, TCHH, TDRKH, TECR, TET2, TFAP2C, TFAP4, THTPA, TINF2, TMCO6, TMEM17, TMEM219, TMEM54, TMX4, TNRC6C, TOM1L2, TPBG, TPRN, TRAF3IP2, TRAPPC5, TRMT11, TRMT2B, TRPS1, TSPO, TSPYL5, TTC33, TUBA1A, TUBA1B, TUBA4A, TUBB, TUBB4A, TUFT1, TXNIP, UBE2A, UBE2D2, UBE2E2, UBE2F, UBFD1, ULK1, UNC13D, UPF3A, UVRAG, VGLL4, VIPAS39, VPS72, WASHC2C, WBP2, XPA, YTHDC1, YY1AP1, ZBTB2, ZC3H12A, ZFAND2B, ZHX2, ZMYM2, ZNF250, ZNF282, ZNF32, ZNF331, ZNF490, ZNF511, ZNF696, ZNF777, ZNF813, ZNF823, ZSCAN31
Column: 41467_2023_39268_MOESM6_ESM.xlsx-Proteins_profiled_by_NAIA-5-Proteins_uniquely_profiled_by_NAIA-5_but_not_DBIA_Gene_Name
Caption: MS experiments. NAIA-5 also profiled a larger population of cysteines than IAA in aggregate (6**3**)  Supplementary Data 3

Genes (2476): AAAS, AARS1, ABCE1, ABCF2, ABCF3, ABR, ABRAXAS1, ACAA1, ACAD9, ACADSB, ACAT1, ACBD6, ACIN1, ACLY, ACOT7, ACOX1, ACP1, ACSF2, ACSF3, ACSS3, ACTMAP, ACTN1, ACTN4, ACTR10, ACTR3, ADAMTS8, ADAR, ADAT1, ADCY9, ADD1, ADD3, ADGRG5, ADK, ADPGK, ADRM1, ADSL, ADSS1, ADSS2, AFDN, AFG2A, AFTPH, AGAP1, AGAP3, AGK, AGR2, AGR3, AHCTF1, AHCY, AHDC1, AHR, AIMP2, AIP, AJUBA, AK1, AK2, AKAP1, AKAP10, AKAP11, AKAP13, AKAP17A, AKAP8, AKAP9, AKIRIN2, AKR1A1, AKT1, AKT1S1, ALDH16A1, ALDH18A1, ALDOA, ALG13, ALKBH4, ALKBH5, AMPD2, ANAPC4, ANAPC5, ANAPC7, ANK3, ANKFY1, ANKHD1, ANKLE2, ANKMY2, ANKRD11, ANKRD13A, ANKRD17, ANKRD39, ANKRD50, ANKRD52, ANKRD54, ANLN, ANP32B, ANXA11, ANXA7, ANXA9, AP1AR, AP1G1, AP1G2, AP3D1, AP4B1, AP4M1, AP5Z1, APC, APIP, APPL1, ARAF, ARF4, ARF5, ARFGAP1, ARFGAP2, ARFGAP3, ARFGEF3, ARFRP1, ARHGAP17, ARHGAP35, ARHGAP39, ARHGEF1, ARHGEF12, ARHGEF17, ARHGEF2, ARHGEF28, ARHGEF35, ARHGEF39, ARHGEF7, ARID1A, ARID2, ARID4B, ARIH1, ARIH2, ARL3, ARL6IP4, ARMC5, ARMC8, ARMC9, ARMCX1, ARMCX3, ARNT, ARPC1A, ASAP3, ASB13, ASCC3, ASMTL, ASNS, ASPSCR1, ASRGL1, ASXL2, ATAD1, ATAD2, ATF7IP, ATG13, ATG2A, ATG3, ATG7, ATG9A, ATOX1, ATP13A1, ATP2A2, ATP5F1C, ATP5MF, ATP6V1A, ATP6V1C1, ATP6V1G1, ATP6V1H, ATPAF1, ATPSCKMT, ATR, ATRIP, ATRX, ATXN10, ATXN2, ATXN2L, ATXN3, ATXN7, ATXN7L3B, AURKA, AVEN, BABAM1, BABAM2, BACC1, BACH1, BAG1, BAG3, BAG5, BANP, BAZ1A, BAZ1B, BAZ2B, BBX, BCAR3, BCAS1, BCAS2, BCAS3, BCL6, BCL9L, BCLAF1, BDH1, BID, BIRC6, BLM, BLOC1S2, BLOC1S5, BLTP2, BLTP3B, BLVRA, BMPR2, BMS1, BOD1L1, BOLA1, BOLA2, BOP1, BORCS6, BORCS7, BPNT1, BPTF, BRAF, BRAP, BRAT1, BRCA1, BRCA2, BRCC3, BRD1, BRD7, BRD8, BRIP1, BRIX1, BRMS1L, BRWD1, BTAF1, BTBD10, BUB1, BUB3, BZW2, C10orf88, C11orf68, C12orf57, C15orf40, C17orf100, C18orf21, C18orf32, C1orf174, C1orf35, C2CD2, C2CD5, C2orf42, C2orf69, C5orf22, C5orf24, C6orf132, C8orf33, C8orf82, C8orf88, C9orf152, C9orf72, CABLES1, CACUL1, CAD, CALCR, CAMK2D, CAMK2G, CAMKK2, CAMSAP1, CAND1, CAP1, CAPN1, CAPN15, CAPZA1, CAPZA2, CAPZB, CARD19, CARHSP1, CARM1, CARMIL1, CASK, CASKIN2, CASP2, CASP3, CASP6, CASP7, CASP8, CAST, CAT, CBARP, CBL, CBS, CBX3, CBX5, CCDC117, CCDC120, CCDC186, CCDC50, CCDC71L, CCDC86, CCDC88C, CCDC93, CCDC97, CCNB2, CCND1, CCND3, CCNY, CCP110, CCS, CCT2, CCT3, CCT4, CCT5, CCT7, CCT8, CD2AP, CDC16, CDC23, CDC25C, CDC34, CDC37, CDC37L1, CDC40, CDC42, CDC42BPB, CDCA2, CDK10, CDK14, CDK18, CDK2, CDK4, CDK5RAP1, CDK5RAP2, CDK9, CDKAL1, CDKN1B, CEBPB, CELF1, CELSR2, CEP131, CEP170, CEP170B, CEP44, CEP55, CEP97, CERS5, CERT1, CFAP418, CFL1, CHAF1A, CHCHD3, CHD1L, CHD3, CHD4, CHD6, CHD8, CHEK2, CHERP, CHKB, CHLSN, CHMP3, CHMP5, CHORDC1, CHTF18, CHTF8, CHUK, CIAO1, CIAO2B, CIAPIN1, CIP2A, CISD1, CISD2, CKAP2L, CKAP4, CKAP5, CKMT1A, CLASP1, CLASP2, CLCN3, CLIC1, CLIC3, CLINT1, CLMN, CLNS1A, CLP1, CLTB, CLTC, CLUH, CMAS, CMBL, CMIP, CMPK1, CMTR1, CNBP, CNN2, CNN3, CNOT1, CNOT10, CNOT12, CNOT2, CNOT4, CNOT6, CNOT9, CNP, COBL, COG1, COG4, COG7, COIL, COMT, COP1, COPA, COPB1, COPE, COPG1, COPS3, COPS5, COPS7B, COQ3, COQ8A, COQ8B, CORO1C, CORO7, COX11, COX6B1, COXFA4, CPNE1, CPNE3, CPOX, CPSF1, CPSF2, CPSF4, CPSF6, CPSF7, CPT1A, CPT2, CPTP, CRABP2, CRACD, CRBN, CREB1, CREB3L4, CRIP2, CRKL, CRLF3, CRNKL1, CRYL1, CSDE1, CSE1L, CSK, CSNK2A2, CSRP1, CSTB, CSTF2, CSTF2T, CTCF, CTNNA1, CTNNB1, CTNND2, CTPS1, CTSD, CTTN, CTTNBP2NL, CTU2, CUEDC1, CUL2, CUL3, CUL7, CWF19L1, CXorf38, CZIB, DAB2IP, DAP3, DARS1, DARS2, DAXX, DAZAP1, DAZAP2, DBNL, DCAF1, DCAF5, DCBLD1, DCBLD2, DCK, DCLRE1B, DCTN4, DCTN6, DCUN1D1, DCUN1D4, DDA1, DDB2, DDI2, DDX17, DDX20, DDX24, DDX3X, DDX41, DDX43, DDX5, DDX55, DDX59, DDX6, DECR2, DENND4A, DENND4C, DENR, DEPDC5, DEPTOR, DERA, DFFA, DGCR8, DHRS13, DHRS7, DHX30, DHX32, DHX36, DHX37, DHX40, DHX8, DHX9, DIAPH1, DIAPH2, DICER1, DIDO1, DIP2A, DIS3, DKC1, DLD, DLG1, DLG5, DLGAP4, DLGAP5, DMXL1, DNAAF2, DNAAF5, DNAH9, DNAJA1, DNAJB14, DNAJB6, DNAJC12, DNAJC17, DNAJC7, DNASE2, DNM1L, DNM2, DNMBP, DNMT1, DNMT3A, DNPEP, DNTTIP1, DOCK7, DOHH, DOK1, DPCD, DPM3, DPYSL2, DQX1, DSN1, DSP, DST, DSTN, DTL, DTNBP1, DTWD1, DTWD2, DTX3L, DTYMK, DUS1L, DUS2, DUS3L, DUSP23, DYNC1H1, DYNLT3, DYRK1A, EAF1, ECD, ECPAS, ECT2, EDC3, EDC4, EEF1G, EEF2, EEFSEC, EEIG1, EEIG2, EFHD1, EFNB2, EFR3A, EGLN1, EHD4, EHMT1, EIF1AD, EIF2AK1, EIF2D, EIF2S2, EIF3B, EIF3D, EIF3G, EIF3J, EIF3K, EIF3M, EIF4A1, EIF4B, EIF4E, EIF4E3, EIF4EBP1, EIF4EBP2, EIF4G1, EIF5, EIF5B, ELAC2, ELAVL1, ELF2, ELOB, ELOC, ELP2, ELP4, EMC4, EML3, EMSY, ENOSF1, ENTREP1, ENY2, EPB41L2, EPB41L4B, EPB41L5, EPC1, EPM2AIP1, EPPK1, EPRS1, EPS15, EPS8L2, ERAL1, ERBB3, ERBIN, ERCC1, ERCC3, ERCC6L, ERF, ERI3, ERLIN2, ERP44, ESCO2, ESD, ESPL1, ESPN, ESRP1, ESRP2, ESS2, ESYT1, ESYT2, ETF1, ETFA, ETFDH, ETHE1, ETV6, EVPL, EXD2, EXOC1, EXOC2, EXOC4, EXOC5, EXOC6, EXOC7, EXOC8, EXOSC10, EXOSC3, F8A1, FABP5, FADS3, FAHD1, FAM111B, FAM117A, FAM120A, FAM120B, FAM120C, FAM177A1, FAM193B, FAM241A, FAM53B, FAM76B, FAM8A1, FANCD2, FANCI, FARSA, FARSB, FASN, FASTKD2, FASTKD4, FASTKD5, FBL, FBXL18, FBXL8, FBXO22, FBXO30, FBXO38, FBXO45, FBXO5, FBXO7, FDFT1, FDXR, FECH, FGD3, FGFR1OP2, FHIP2A, FHIP2B, FHOD1, FIGNL1, FKBP2, FKBP4, FKBP8, FLAD1, FLCN, FLII, FLNA, FLNB, FLOT1, FLYWCH2, FN3KRP, FNBP1, FNBP4, FOCAD, FOXA1, FOXJ2, FOXK1, FOXN2, FOXP1, FOXP4, FPGS, FRA10AC1, FRG1, FTO, FTSJ1, FTSJ3, FUBP1, FUBP3, FXR1, FXR2, FYCO1, FZD6, G6PD, GAB1, GAB2, GABPA, GADD45GIP1, GAK, GALK1, GAN, GAPDH, GAPVD1, GAREM1, GART, GAS2L1, GATA3, GATB, GATD1, GBF1, GCDH, GCLC, GCN1, GDI2, GDPD3, GEMIN2, GEMIN5, GEMIN7, GEMIN8, GET4, GFM2, GFPT1, GFRA1, GGA2, GGCT, GINS1, GIT1, GLCCI1, GLE1, GLMN, GLRX, GLRX3, GLRX5, GLYR1, GMEB2, GMIP, GMPPA, GMPPB, GMPR2, GMPS, GNA13, GNAI3, GNB1, GNB1L, GNB2, GNG10, GNL1, GNL3, GNL3L, GNPAT, GNPNAT1, GOLGA2, GOLGA3, GOLGA4, GOLGB1, GOLPH3, GON4L, GORAB, GOSR1, GOSR2, GOT1, GPATCH2, GPATCH4, GPATCH8, GPD1L, GPD2, GPHN, GPRC5A, GPRIN1, GPSM2, GPX4, GRB2, GRB7, GREB1, GRHL2, GRIPAP1, GRK6, GRPEL1, GRPEL2, GRSF1, GSE1, GSK3B, GSKIP, GSPT1, GSTK1, GSTM3, GSTO1, GSTZ1, GTF2H1, GTF2I, GTF3C1, GTF3C2, GTF3C3, GTF3C4, GTPBP4, GTSE1, GUSB, GYS1, HACL2, HADHA, HADHB, HAUS3, HAUS6, HAUS7, HCCS, HCFC1, HDAC1, HDAC2, HDGF, HDGFL2, HDHD3, HDLBP, HEATR6, HECTD1, HELZ, HELZ2, HENMT1, HERC1, HERC2, HERPUD1, HEXIM2, HEY2, HGH1, HIBCH, HIP1, HIRA, HJURP, HK1, HK2, HLTF, HMCES, HMGB1, HMGB2, HMGB3, HMGCL, HMGCS1, HMMR, HMOX2, HNRNPA0, HNRNPA2B1, HNRNPA3, HNRNPDL, HNRNPF, HNRNPH1, HNRNPH2, HNRNPK, HNRNPL, HNRNPLL, HNRNPM, HNRNPR, HNRNPU, HNRNPUL2, HOMER1, HOOK1, HOOK2, HOXB7, HPCAL1, HPF1, HPRT1, HPS3, HROB, HSD17B10, HSD17B8, HSDL1, HSDL2, HSF1, HSH2D, HSPB8, HSPBP1, HSPD1, HSPG2, HSPH1, HTATSF1, HTT, HUS1, HUWE1, HYCC1, IARS1, IARS2, IBA57, ICA1, ICE1, ICE2, ID1, IDH1, IDH2, IDH3A, IDH3G, IDNK, IFNGR1, IFT22, IGF1R, IGFBP4, IKBKG, ILK, ILKAP, IMPACT, IMPDH2, INF2, ING3, INO80E, INPP4B, INPPL1, INTS10, INTS13, INTS14, INTS3, IPO4, IPO5, IPO7, IQGAP1, IQSEC1, IREB2, IRF2BP1, IRF2BPL, IRF5, IRF9, IRGQ, IRS1, IRS2, ISCU, ISG15, ISG20L2, ISOC2, IST1, ITGAV, ITPA, ITPK1, ITPKB, ITPR3, ITPRID2, IVD, IVNS1ABP, JAK1, JAK2, JARID2, JUP, KANSL2, KAT2A, KAT5, KAT6A, KATNB1, KCNC4, KCTD3, KCTD5, KDM1A, KDM2A, KDM3A, KDM3B, KDM4A, KDM4B, KDM4C, KDM5A, KDM5B, KDM6A, KDM8, KEAP1, KHNYN, KIAA1210, KIAA1217, KIAA1671, KIF16B, KIF18B, KIF1B, KIF20A, KIF21A, KIF2C, KIF4A, KIF4B, KIF5B, KIFBP, KIFC1, KIN, KLC1, KLC2, KLC4, KLF16, KLHL22, KLHL36, KLRG2, KMT2C, KMT5B, KMT5C, KNDC1, KNL1, KNOP1, KNSTRN, KNTC1, KPNB1, KRCC1, KRI1, KTN1, KYNU, L2HGDH, L3MBTL3, LAD1, LAGE3, LAMTOR2, LANCL2, LAP3, LARP1, LARP1B, LARP4, LARP4B, LARS1, LAS1L, LASP1, LCORL, LEMD3, LETM1, LGALS1, LIG1, LIG3, LIMA1, LIMD1, LIN54, LIN7C, LINS1, LLGL1, LLGL2, LMF2, LOXL2, LPCAT1, LPCAT2, LPP, LRBA, LRCH1, LRPPRC, LRRC40, LRRC41, LRRC47, LRRC57, LRRC59, LRRC8D, LRRFIP1, LRSAM1, LSG1, LSM14A, LSS, LTN1, LUC7L2, LURAP1L, LUZP1, LYPLA2, LYSMD2, LYSMD3, MACF1, MACIR, MACROD1, MACROH2A1, MADD, MAF1, MAGI1, MALT1, MAML1, MAP2K3, MAP2K4, MAP2K6, MAP3K11, MAP3K6, MAP4, MAP4K3, MAP4K5, MAP7, MAP7D1, MAPDA, MAPK1, MAPK9, MAPKAP1, MAPKAPK3, MAPRE3, MAPT, MARF1, MAST4, MASTL, MATR3, MAVS, MB21D2, MBD2, MBD3, MBD4, MCAT, MCCC1, MCCC2, MCM3, MCM3AP, MCM5, MCM6, MCMBP, MCRS1, MCTS1, MDH2, MDM2, MECP2, MED1, MED12, MED13, MED15, MED17, MED19, MED20, MED23, MED26, MED29, MED30, MED31, MED4, MED7, MED9, MELK, MEPCE, METAP1, METAP2, METTL13, METTL16, METTL18, METTL26, MFN1, MGA, MGME1, MGMT, MGST1, MIA2, MICALL1, MICALL2, MID1IP1, MIDEAS, MIF, MIF4GD, MIGA1, MIMS2, MINDY1, MIS12, MIS18A, MIS18BP1, MKI67, MKLN1, MKNK1, MKRN1, MLH3, MLLT1, MLLT3, MLPH, MLST8, MLXIP, MMACHC, MMADHC, MMS19, MNX1, MOB2, MOB4, MOCS3, MORC3, MORF4L2, MOV10, MPDZ, MPG, MPI, MPST, MRFAP1, MRGBP, MRM3, MRNIP, MROH1, MROH5, MRPL3, MRPL33, MRPL37, MRPL44, MRPL50, MRPS12, MRPS16, MRPS27, MRPS6, MRPS7, MSANTD2, MSH2, MSH3, MSH6, MSL1, MSRB2, MTA1, MTA2, MTCH1, MTCH2, MTCL2, MTERF4, MTFR1, MTFR1L, MTHFD1, MTHFD1L, MTHFD2, MTIF2, MTMR1, MTMR12, MTMR14, MTMR2, MTMR6, MTNAP1, MTPN, MUS81, MVB12A, MVD, MYBBP1A, MYCBP2, MYD88, MYH14, MYH9, MYL6, MYO19, MYO1B, MYO1C, MYO1D, MYO5B, MYSM1, N4BP2L2, NAA10, NAA15, NAA25, NAA30, NAA40, NAB2, NACC1, NADK, NADSYN1, NAPA, NAPRT, NARF, NARS2, NASP, NATD1, NBEAL1, NBEAL2, NBN, NBR1, NCALD, NCAPD2, NCAPD3, NCAPG, NCAPH, NCBP1, NCBP2AS2, NCDN, NCOA3, NCOR1, NCOR2, NDC1, NDRG2, NDUFA10, NDUFA2, NDUFA5, NDUFAB1, NDUFAF4, NDUFB9, NDUFS1, NDUFS6, NEDD1, NEDD9, NEK7, NEK9, NELFA, NELFB, NELFCD, NEMP1, NF1, NFATC2, NFKB1, NFKB2, NFKBIB, NFKBIE, NFKBIL1, NHERF1, NHLRC2, NHP2, NHSL1, NHSL3, NIBAN2, NIFK, NIPSNAP1, NISCH, NKRF, NLRP3, NMD3, NMNAT1, NMRK1, NMT2, NNT, NOC2L, NOCT, NOL3, NOL7, NOL8, NOL9, NONO, NOP2, NOP58, NOP9, NOS1AP, NOSIP, NOTCH2, NOTCH3, NPEPL1, NPM3, NR2C1, NR2C2AP, NR3C2, NRDE2, NSA2, NSD1, NSD2, NSDHL, NSL1, NSRP1, NSUN2, NSUN5, NT5C2, NT5C3A, NT5DC1, NTHL1, NTPCR, NUB1, NUBP1, NUBP2, NUCLEOLIN, NUDCD1, NUDT16L1, NUDT4, NUDT8, NUDT9, NUF2, NUMA1, NUP107, NUP153, NUP160, NUP188, NUP205, NUP214, NUP35, NUP50, NUP88, NUP98, NUSAP1, OARD1, OAS2, OAS3, OCIAD1, OCIAD2, OCRL, ODR4, OGA, OGDH, OGFOD2, OGFR, OGT, OPA1, ORC4, ORC5, OSBPL10, OSBPL11, OTUD5, OTUD6B, OTULIN, OVCA2, OXR1, PABIR1, PABIR2, PABPC1, PABPC4, PABPC4L, PACS2, PACSIN3, PAIP1, PAK4, PALM3, PAN2, PANK4, PAPOLA, PAPSS1, PARD6B, PARG, PARK7, PARN, PARP14, PARP4, PASK, PAXX, PBK, PBRM1, PCBD2, PCBP1, PCBP2, PCBP3, PCF11, PCID2, PCIF1, PCK2, PCLAF, PCM1, PCMT1, PCMTD2, PCNA, PCSK2, PCYT1A, PDCD4, PDCD6IP, PDCL, PDE12, PDE4DIP, PDE6B, PDE8A, PDF, PDHA1, PDLIM1, PDS5A, PDS5B, PDXDC1, PEA15, PEAK1, PECR, PELO, PELP1, PEPD, PER2, PEX19, PEX3, PEX7, PFDN5, PFKL, PFKM, PFKP, PFN1, PGK1, PGLS, PGP, PGPEP1, PGR, PGRMC1, PGRMC2, PHACTR2, PHACTR4, PHAF1, PHAX, PHC3, PHETA1, PHF12, PHF20L1, PHF3, PHGDH, PHLDA3, PHLDB1, PI4K2B, PI4KA, PI4KB, PIAS4, PICK1, PIK3C2A, PIK3CB, PIMREG, PINX1, PIP4K2B, PIP5K1A, PISD, PITHD1, PITPNM1, PITRM1, PKM, PKN1, PKNOX1, PKP3, PLAA, PLAAT3, PLCB4, PLCH1, PLEC, PLEKHA3, PLEKHA5, PLEKHA6, PLEKHA7, PLEKHF2, PLEKHG3, PLEKHH2, PLIN3, PLK1, PLPBP, PLPP6, PMF1, PML, PMPCA, PMPCB, PMVK, PNN, PNO1, PNPLA2, PNPO, POC1A, POF1B, POGK, POGZ, POLA1, POLD2, POLD3, POLG, POLI, POLR1A, POLR1E, POLR1G, POLR2B, POLR2J, POLR2M, POLR3C, POLR3E, POP1, POP7, POT1, PPA1, PPA2, PPAT, PPCDC, PPDPF, PPIA, PPIG, PPIL3, PPIL4, PPIP5K2, PPL, PPM1A, PPM1E, PPM1G, PPM1H, PPME1, PPOX, PPP1R10, PPP1R35, PPP1R3D, PPP1R8, PPP2R1A, PPP2R2A, PPP2R2D, PPP2R3A, PPP2R5C, PPP2R5D, PPP2R5E, PPP3CB, PPP4R2, PPP5C, PPP6C, PPP6R1, PPP6R2, PPP6R3, PRAG1, PRC1, PRDM2, PRDX1, PRDX2, PRDX3, PRDX4, PRDX5, PRDX6, PREB, PREP, PREX1, PRKAA1, PRKAB1, PRKAR1A, PRKCD, PRKCI, PRKD3, PRKDC, PRKRA, PRLR, PRMT1, PRMT3, PRMT6, PRMT7, PRMT9, PROSER2, PRPF19, PRPF31, PRPF38B, PRPF40A, PRPSAP1, PRPSAP2, PRR11, PRR12, PRR14L, PRRC2B, PRRC2C, PRUNE1, PRXL2B, PSMA6, PSMA7, PSMB2, PSMB7, PSMC2, PSMC4, PSMC6, PSMD1, PSMD10, PSMD12, PSMD13, PSMD14, PSMD4, PSMD5, PSMD6, PSMD9, PSME1, PSME2, PSME3, PSME3IP1, PSMG1, PSMG4, PSRC1, PTBP1, PTBP3, PTCD1, PTGES3, PTPA, PTPN1, PTPN11, PTPN2, PTPN23, PTPN6, PTPN9, PTPRK, PTPRR, PTRH2, PUM1, PUM3, PURA, PURB, PUS1, PUS7, PWWP2B, PYCR3, PYGB, QKI, QNG1, QRSL1, R3HCC1L, R3HDM1, R3HDM4, RAB11FIP1, RAB13, RAB14, RAB17, RAB18, RAB1A, RAB21, RAB2B, RAB36, RAB3GAP1, RAB3GAP2, RABEP2, RABEPK, RABGAP1, RABGEF1, RABGGTA, RABGGTB, RAC1, RACK1, RAD21, RAD51AP1, RAD51C, RAD54B, RAF1, RAI1, RALBP1, RALGAPA1, RAN, RANBP1, RANBP10, RANBP2, RANBP6, RANBP9, RAP1A, RAP1GDS1, RAPGEF1, RAPGEF6, RAPH1, RARA, RARS1, RARS2, RASA1, RBBP7, RBBP9, RBFA, RBL2, RBM12B, RBM14, RBM17, RBM26, RBM27, RBM33, RBM38, RBM4, RBM5, RBPJ, RCC2, RCL1, RDH11, RECQL, RECQL4, RECQL5, REEP5, REL, RELA, RELCH, REPS2, RETSAT, REV3L, RFC2, RFC3, RFC5, RFTN1, RFX5, RGS3, RHBDD3, RHBDF1, RHOB, RHOT1, RHOT2, RHPN2, RIF1, RILPL1, RIMOC1, RIOK3, RIOX2, RIPK1, RIPK2, RIPOR1, RLF, RLIG1, RMC1, RMDN3, RMI1, RNASEH2B, RNASEH2C, RNF113A, RNF114, RNF123, RNF146, RNF169, RNF181, RNF20, RNF213, RNF214, RNF31, RNF40, RNF7, RNFT1, RNGTT, RNH1, RNMT, RNPC3, RNPEP, RNPEPL1, RO60, ROCK1, ROCK2, RPA1, RPA2, RPAP3, RPE, RPF2, RPL14, RPL18, RPL18A, RPL23, RPL24, RPL27A, RPL28, RPL30, RPL32, RPL4, RPLP1, RPN1, RPP30, RPRD1A, RPRD1B, RPRD2, RPS11, RPS12, RPS17, RPS2, RPS21, RPS25, RPS27A, RPS28, RPS3, RPS3A, RPS5, RPS6KA1, RPS6KA5, RPS6KB1, RPS8, RPUSD2, RPUSD3, RRAGC, RRBP1, RREB1, RRM1, RRM2, RRP1, RRP12, RRP1B, RRP8, RRS1, RSBN1, RSF1, RSL1D1, RTF2, RTN4, RTRAF, RUFY1, RUSC1, RXFP1, S100A10, S100A11, S100A14, S100A16, S100A4, SAAL1, SACK1B, SACK1G, SACK1H, SAE1, SAFB, SAFB2, SAMD1, SAMD12, SAMHD1, SAP18, SAP30, SAP30BP, SAPCD2, SARAF, SARNP, SART1, SART3, SASH1, SBDS, SC5D, SCAF1, SCAF11, SCAF8, SCD5, SCML2, SCRIB, SCRN1, SCYL1, SDAD1, SDE2, SDHA, SDHC, SDK1, SEC13, SEC16A, SEC22A, SEC23B, SEC23IP, SEC24A, SEC24C, SEC61G, SECISBP2, SECISBP2L, SELENBP1, SELENOS, SEMA4B, SEMA4C, SENP5, SEPHS1, SERBP1, SERGEF, SERPINH1, SESN2, SETDB1, SETX, SF1, SF3A3, SF3B3, SF3B6, SFN, SGF29, SGO1, SGSM3, SGTA, SH2D3A, SH3BP1, SH3GL1, SH3PXD2B, SH3RF1, SHB, SHC1, SHMT1, SHMT2, SHROOM1, SHROOM2, SHROOM3, SIAH2, SIGIRR, SIN3A, SIPA1L1, SIRT1, SIRT6, SIRT7, SIVA1, SKA1, SKA3, SKIC3, SKP1, SLBP, SLC19A1, SLC25A1, SLC25A10, SLC25A24, SLC25A40, SLC25A5, SLC27A4, SLC30A1, SLC38A7, SLC39A6, SLC4A1AP, SLC66A3, SLC7A2, SLC7A6OS, SLC9A1, SLFN5, SLIRP, SMAD2, SMARCA5, SMARCB1, SMARCC1, SMC1A, SMC5, SMG1, SMG8, SMN1, SMNDC1, SMPD2, SMPD4, SMYD3, SNAPIN, SND1, SNRNP200, SNRNP70, SNRPD3, SNRPF, SNTB2, SNU13, SNX1, SNX19, SNX2, SNX27, SNX5, SNX6, SOAT1, SOD1, SON, SORD, SP1, SP100, SP4, SPAG1, SPAG7, SPATS2, SPATS2L, SPC24, SPC25, SPCS2, SPDL1, SPEN, SPG21, SPINT2, SPOP, SPOUT1, SPTBN2, SPTLC1, SPTLC2, SPTY2D1, SQSTM1, SRBD1, SRGAP1, SRGAP2, SRI, SRP54, SRP68, SRP72, SRP9, SRPRA, SRR, SRRM2, SRRT, SRSF1, SRSF3, SRSF5, SRSF6, SRSF9, SRXN1, SS18, SS18L1, SSBP2, SSBP3, SSBP4, STAMBP, STAP2, STARD10, STARD7, STAT1, STAT2, STAT3, STAT5B, STAU1, STBD1, STIM2, STIP1, STK10, STK11, STK11IP, STK25, STK26, STK38, STK39, STRAP, STRBP, STRIP1, STRN, STRN4, STT3B, STUB1, STX16, STX17, STX2, STX5, STXBP3, STXBP4, STYX, SUCLA2, SUGP2, SUGT1, SUPT5H, SURF2, SURF6, SUZ12, SVIL, SWAP70, SYBU, SYDE2, SYMPK, SYNCRIP, SYNE2, TACC1, TACC3, TACO1, TADA3, TAF12, TAF1B, TAF6, TAF7, TAGLN2, TALDO1, TANC1, TANC2, TANK, TAOK1, TAOK3, TARBP2, TARDBP, TASOR2, TATDN1, TBC1D10A, TBC1D12, TBC1D13, TBC1D15, TBC1D2, TBC1D24, TBC1D2B, TBC1D30, TBC1D4, TBC1D5, TBC1D9B, TBCC, TBCE, TBCEL, TBCK, TBL2, TBL3, TBPL1, TBX2, TC2N, TCEA1, TCEAL3, TCEAL4, TCERG1, TCF25, TCP1, TCP11L1, TDG, TDP1, TDP2, TDRD3, TDRKH, TELO2, TEP1, TES, TESMIN, TET2, TEX10, TEX264, TFAP2C, THAP10, THAP11, THAP12, THEM6, THNSL1, THOC3, THOC6, THOC7, THOP1, THTPA, THUMPD1, THUMPD3, TIGAR, TIMELESS, TIPRL, TJAP1, TJP2, TK1, TKFC, TLN1, TMA16, TMCO4, TMCO6, TMED8, TMEM131, TMEM154, TMEM192, TMEM209, TMEM214, TMEM79, TMF1, TMLHE, TMOD3, TMPO, TMPRSS2, TMT1A, TMX1, TNFRSF12A, TNIP2, TNK1, TNK2, TNPO1, TNPO3, TNRC18, TNRC6A, TNRC6B, TNRC6C, TOLLIP, TOMM34, TOMM70, TONSL, TOP1, TOP2B, TOPORS, TP53BP1, TPD52L1, TPI1, TPMT, TPP2, TPR, TPRG1L, TPRN, TPX2, TRAF2, TRAF3IP2, TRAFD1, TRAP1, TRAPPC10, TRAPPC12, TRAPPC13, TRAPPC9, TRIAP1, TRIM16, TRIM24, TRIM25, TRIM32, TRIM33, TRIM37, TRIM47, TRIM65, TRIM8, TRIO, TRIP12, TRIP13, TRIR, TRMT10A, TRMT10C, TRMT11, TRMT112, TRMT1L, TRMT2A, TRMT2B, TRNAU1AP, TRNT1, TROAP, TRPM7, TRPT1, TRRAP, TRUB1, TSFM, TSLIG3A, TSLIG3B, TSLIG3C, TSN, TSNAX, TSPYL1, TSPYL4, TSPYL5, TSSC4, TST, TTC1, TTC31, TTC4, TTC5, TTF2, TTK, TTLL12, TTPAL, TUBA1C, TUBB6, TUBD1, TUFM, TUFT1, TUT7, TWF2, TXN, TXNIP, TYK2, TYW2, U2AF1, U2AF2, U2SURP, UACA, UBA1, UBA3, UBA52, UBA6, UBAP1, UBAP2, UBE2L3, UBE2M, UBE2N, UBE2O, UBE2R2, UBE2S, UBE2W, UBE2Z, UBE3A, UBE3C, UBE3D, UBE4A, UBE4B, UBFD1, UBL5, UBN1, UBQLN4, UBR1, UBR2, UBR3, UBR4, UBR5, UBR7, UBTF, UBXN4, UCHL3, UCKL1, UEVLD, UGDH, UHRF1, UHRF2, UIMC1, UNC13B, UNC45A, UNC5CL, UQCRC2, URGCP, URI1, USO1, USP10, USP14, USP15, USP16, USP19, USP28, USP3, USP30, USP35, USP37, USP4, USP48, USP5, USP7, USP9X, UTP18, UTP23, UTRN, VAPA, VAPB, VASP, VAV2, VBP1, VCP, VDAC1, VDAC2, VDAC3, VEZF1, VEZT, VGLL4, VMA12, VMP1, VPS16, VPS18, VPS26B, VPS28, VPS35, VPS35L, VPS4A, VPS51, VPS72, VPS8, VPS9D1, VRK1, VRK2, WAC, WAPL, WARS1, WBP2, WDR18, WDR37, WDR4, WDR43, WDR45B, WDR46, WDR47, WDR55, WDR59, WDTC1, WIPI2, WNK1, XAB2, XIAP, XPA, XPC, XPO1, XPO5, XPO6, XPO7, XPOT, XRCC5, XRN1, XRN2, XYLB, YBX2, YES1, YJU2, YTHDF2, YWHAG, YWHAQ, YWHAZ, YY1AP1, ZBTB1, ZBTB2, ZBTB43, ZC3H11A, ZC3H12A, ZC3H13, ZC3H14, ZC3H15, ZC3H4, ZC3H7B, ZC3H8, ZC3HAV1, ZC3HAV1L, ZC3HC1, ZCCHC8, ZDHHC13, ZDHHC18, ZFAND3, ZFP91, ZFPL1, ZFR, ZFYVE16, ZFYVE21, ZGPAT, ZHX2, ZHX3, ZKSCAN1, ZMYM2, ZMYM3, ZMYND8, ZNF114, ZNF185, ZNF195, ZNF217, ZNF24, ZNF267, ZNF280C, ZNF292, ZNF318, ZNF326, ZNF331, ZNF384, ZNF397, ZNF398, ZNF446, ZNF451, ZNF48, ZNF511, ZNF512B, ZNF516, ZNF579, ZNF609, ZNF618, ZNF627, ZNF664, ZNF684, ZNF687, ZNF692, ZNF703, ZNF74, ZNF740, ZNF8, ZNF843, ZNFX1, ZNHIT2, ZNRD2, ZSCAN31, ZW10, ZWILCH, ZZEF1
Column: 41467_2023_39268_MOESM8_ESM.xlsx-NAIA5_mod_C-Gene_Names
Caption: We also performed in-cell cysteine profiling experiments by treating live HepG2 cells with NAIA-**5**  Supplementary Data 5

Paper: PMC10272157 (part 1 of 4)
